Paper: PMC8828967
Source: Rummagene, which extracts columns of genes from supplementary tables. Genes are given as human symbols even where the study used another organism, and not in the table's order.

Column: DataSheet_2.xlsx-Table_S2-Table_S2_The_forward_and_reverse_primers_for_qRT-PCR
Caption: the patients received any preoperative chemotherapy or radiotherapy. The detailed baseline was illustrated in **Table S1**  Click here for additional data file
Genes (9): MOGAT3, SEMA3C, GFPT1, DPM3, GAPDH, PGM5, ADAM33, S100A12, FUT6
